Paper: PMC7877796
Source: Rummagene, which extracts columns of genes from supplementary tables. Genes are given as human symbols even where the study used another organism, and not in the table's order.

Column: v1.xml-Table_2-Epithelial-to-Mesenchymal_Transition
Genes (17): DCN ARHGDIB DAB2 CYBB LUM SERPINH1 COL1A2 EMILIN2 PLAU CD248 VCAN MAF COL6A1 PDGFRB COL3A1 EGR2 CPXM1
